Source: Rummagene, which extracts columns of genes from supplementary tables. Genes are given as human symbols even where the study used another organism, and not in the table's order.

Genes (20): RIGI ECI1 GAB2 CTSB MAPK12 MAP2K1 EIF2AK4 HK1 RASSF6 STAT2 SEMA6B ZNF385A ALK ACOX3 CA4 BAD MAP3K2 TMEM214 USP1 FBN1
Column: ijms-22-06254.nxml--Gene_Name
Caption: hypermethylated but downregulated genes (hyper-down), and 18 hypomethylated but upregulated genes (hypo-up) (Figure 5d). **Table 3**  All 20 transcripts of differential m6A modification and mRNA expression in E. coli vs. ConPeak StartMAP3K2ECI1ALKCA4SEMA6BHK1GAB2MAP2K1CTSBEIF2AK4USP1DDX58FBN1BADMAPK12TMEM214STAT2ACOX3RASSF6ZNF385A

Paper: PMC8230414
